Paper: PMC12123175
Gene lists read by software from the paper's tables and supplementary files (Rummagene). Names were converted to human gene symbols, whatever the organism studied; row order is not kept.

Column: AUR-18-966-s003.xlsx-S2-SYMBOL; AUR-18-966-s003.xlsx-S2-Gene
Genes (9): FGF12, TTN, KMT2E, DMBT1, DEPDC7, SPANXN4, ATF6B, IARS2, RPS6KA5

Column: AUR-18-966-s003.xlsx-S4-SYMBOL
Genes (152): SOBP, BRWD1, CTCF, RAB2A, ABCA8, ATXN7L2, XPO4, TRIP12, DNAH5, GALNT18, ADAMTS9, TNFRSF8, PDCD1, TXNRD1, FNBP4, TBC1D9B, CSNK2B, AMBP, MLANA, HOXD1, C11orf24, ACAT2, PSD3, ATP1B1, VARS1, P2RX1, CELF4, FLG, RIMS1, PNLIPRP2, SHANK3, YTHDC1, SMARCD2, ATXN7L3, FOXH1, IRAG2, SYNE2, PNPLA7, SOHLH1, ANKRD60, DOCK1, KMT5B, TMEM161B, SORBS1, TMEM39B, LMAN1, TM4SF19, LIPE, DSCAM, PDSS2, CEACAM1, ABTB3, ZNF821, MYBL2, KDR, KDM6B, HIVEP3, UGT1A4, BTBD9, USP29, LRP2, PTPN11, NT5DC4, CPD, STARD9, WDR54, FBRS, MORC3, DCC, MXI1, RABGGTA, TCF4, DRAM2, RUNDC1, LRGUK, NUAK1, CCPG1, KRT84, TYW5, IFI44, HNRNPL, IGF2R, FAM91A1, ZSCAN30, ZNF865, GIGYF1, ANKRD11, PCOLCE, FARP1, CYP27C1, PPP4R2, RNF38, OSBPL8, LRFN2, NFIB, ENOPH1, CDH10, ARID1B, CAST, CPA4, PTEN, CHD8, RGS2, COL25A1, NRXN1, ENG, ANO5, RERE, LTN1, PARD3B, NF1, KDM5B, WDFY3, MTHFS, WAC, PER2, BIRC6, NCKAP1, SETD2, PROSER1, SHANK2, NAPRT, PHIP, C9orf78, CDAN1, CRYBG3, PINK1, DPP4, PPP6R2, PLEKHO1, SAMD3, PLEKHM1, SCN2A, AEBP1, NCKAP5, ZNF438, PSMD12, RYR3, MTA3, CNPY3, KATNAL2, PHF3, ADCY5, YME1L1, SPTBN1, KAT6A, TMC7, PRSS38, CSDE1, NXPE4, IFI30, KMT2E

Column: AUR-18-966-s003.xlsx-S4-Gene
Genes (151): PHIP, SETD2, DNAH5, YME1L1, PRSS38, GALNT18, TRIP12, LMAN1, TBC1D9B, ENOPH1, PARD3B, YTHDC1, FLG, AMBP, HIVEP3, ARID1B, PLEKHM1, CRYBG3, WAC, CAST, FBRS, MTA3, HNRNPL, RYR3, RERE, NF1, NFIB, PNPLA7, TM4SF19, IFI30, LIPE, KATNAL2, AEBP1, PLEKHO1, TXNRD1, ABTB3, CDAN1, ADAMTS9, SMARCD2, DCC, KDM5B, MXI1, ACAT2, PSD3, SPTBN1, CEACAM1, CPA4, CYP27C1, KMT5B, RIMS1, MTHFS, IFI44, WDR54, PTEN, FAM91A1, IRAG2, PCOLCE, STARD9, LTN1, NXPE4, COL25A1, BTBD9, KDR, ABCA8, RUNDC1, KAT6A, PHF3, DOCK1, USP29, CHD8, LRGUK, C11orf24, FARP1, ANO5, RABGGTA, ZNF865, SOHLH1, P2RX1, ATXN7L2, NCKAP5, TYW5, MYBL2, KMT2E, SCN2A, VARS1, DSCAM, PDCD1, RGS2, LRP2, NRXN1, FOXH1, ATXN7L3, CTCF, NUAK1, PDSS2, PTPN11, ZNF438, PSMD12, BIRC6, OSBPL8, SAMD3, FNBP4, CDH10, WDFY3, PER2, UGT1A4, SORBS1, DPP4, DRAM2, CNPY3, CCPG1, SHANK2, ADCY5, TNFRSF8, MLANA, RNF38, IGF2R, CSNK2B, PPP6R2, LRFN2, NT5DC4, ANKRD60, ATP1B1, TMC7, TCF4, PINK1, C9orf78, ZSCAN30, SOBP, HOXD1, PPP4R2, KRT84, NCKAP1, PNLIPRP2, CELF4, BRWD1, SYNE2, CSDE1, GIGYF1, TMEM39B, CPD, ZNF821, RAB2A, ENG, ANKRD11, NAPRT, XPO4, KDM6B, SHANK3, MORC3, PROSER1

Column: AUR-18-966-s003.xlsx-S6-Unnamed_0
Genes (1595): EHMT2, RSAD2, ZNF780B, KDM5B, CAV3, PTOV1, MAPK11, GART, BECN1, SETD1A, ITGB1, CSNK2A1, SLC22A8, VPS51, PLS1, PCSK6, CDH15, TYW1, MAGED4B, LYPLA2, CASP9, MDC1, PICALM, CLIP1, CDH8, ACTA1, KCNMA1, CD79A, SVOPL, LYPLA1, NELL1, SLC25A37, FRMPD4, MITF, RYR2, PPP1R9B, NLGN1, CEP19, RERE, LNX1, NHSL1, PTPRC, MTHFD2, DYNLT2B, IFI44, NLGN4X, EIPR1, ANKRD60, TAF10, OSBPL8, ZSCAN30, ILF3, ITIH4, SPTBN1, B3GLCT, CHD8, MAP1LC3C, TMC7, RAB2A, STPG1, NIPAL1, SIN3B, CAPN1, AKAP5, SETD2, ATP1B2, FABP4, PPP4R1, RWDD2B, PPP6R2, JMJD7-PLA2G4B, CNPY2, SMYD3, CTNNB1, RAB1B, ALB, GPCPD1, SMARCD3, HSPB1, C11orf24, SMAD2, ADAD2, HNRNPA2B1, PPFIBP1, ADCY4, AMBP, WDR64, KLK5, DOCK1, CSNK2B, ARID1B, F2, HSP90B1, R3HDM2, CSNK1E, POLR3C, KCNMB1, FOXK2, WDR90, HOXD1, KRAS, APBA1, CUL4B, CCDC74B, PROSER1, F8, PRPF39, RGS16, RDH16, GTF3C5, ADAMTS19, ARHGAP20, TYROBP, MPLKIP, SLC2A4, CD4, TBC1D9, DYRK1A, HLA-DRA, LHX8, SUPT6H, CAPN2, PLA2G15, PIMREG, KIF20A, BCAR1, SETD1B, KATNAL2, PPP1R14B, PRKG1, CDIN1, CDH10, SPTAN1, PPP1R12A, LRGUK, KATNIP, METTL3, KIAA0825, PPP2R2C, ZP2, PTP4A2, CASP7, IGF2BP1, COL5A2, MYOG, OR2B11, BUB1B, GRB10, FTCD, WAC, C2CD4D, OMA1, CDCP2, ANK3, HNRNPA1, MAEA, ENPP1, IRAG2, ATG12, DRAP1, PPP6C, SPATS2L, C12orf42, FLNA, DAB2, DLGAP1, APBB3, NRP1, TYW2, ALG6, MOV10, RIOX1, SOHLH1, TRIO, ATCAY, ATXN7, HTRA2, CYFIP1, WASF2, KMT2E, MYO10, DLGAP3, LRFN2, TADA2B, BZW1, LRRIQ3, HERC4, PACSIN1, THAP12, IFIT1, EPOR, UBC, GRIN2C, STAG2, FNTB, RGS2, GYPC, ATP1A1, SNPH, FOXM1, MAP1LC3B, SDC2, FNBP1, ERBIN, DLGAP2, USP5, STEEP1, CDK5R1, DLG3, QPRT, ACADSB, ELMOD3, THBS1, KDM5A, CRIPTO, CDH6, ST14, HDAC4, LRRC63, LRP2, MYC, SMO, NCOA3, TSGA10IP, RABGGTA, OTUD6A, NXPH4, RIOK2, RANBP10, TOR1AIP1, ARMC8, COL5A3, SURF4, ARHGEF3, KRT84, FKBP1A, C9orf78, CLOCK, DNAI2, COQ5, P2RY6, CPB1, PIK3CB, SMARCE1, MBD3, HOMER1, SHMT1, TRAF6, BPTF, RAC1, VPS50, SLC35A2, LANCL1, RNPC3, GAB1, TTLL5, ATP1B1, CNOT1, APP, HDAC3, CCNA2, PPP2R1A, ZNF414, RNF40, NUP62, SIRT1, TMEM200A, GAB2, DNM3, TCF3, SORBS1, ANKRD6, CHURC1-FNTB, POLR2A, ADAMTS12, SMCO1, MARS2, ACOX1, ASXL1, IPO11, DMGDH, ZNF777, CEBPD, PHF3, SHMT2, VAMP2, FLOT1, NFIB, PCOLCE, MCFD2, ZNF804A, SKOR1, SCEL, PTGER2, NMI, RSF1, FUT4, CALM1, RPL31, RNF113B, ITGB3, UNC13B, TXNRD1, SMAD5, PNLIP, ATRX, KDM6A, HMGCS1, DOT1L, PRSS8, CYP2B6, VARS1, WWP2, LUZP1, CPA6, COQ6, CDC5L, DPP4, CBLN2, PCGF5, DNAH5, SRSF4, ATP1A2, RUNX2, RAB5C, CDC14B, PCGF3, FKRP, YTHDC1, AGTPBP1, CNTN4, SIMC1, TIMMDC1, NTN1, IARS1, RBL1, NTAQ1, DHRS2, NXPE4, DCTN1, UBN2, MXI1, PAFAH1B1, SMURF1, TXNDC16, SASS6, ANKRD11, NKRF, TLR8, PSD3, TSGA13, UBA52, IGF2, MBNL2, FURIN, EIF5A2, LIN9, CDH4, LNPK, GNE, ADAMTSL1, SUGCT, METTL14, CHD4, SUPT20H, CDH17, SF3A2, H2BC21, SCN4B, TMPRSS4, ARL8B, NR2F2, MED12L, ABCA13, MTPN, OSGIN1, VAPA, NCOA2, SHANK3, ZNF687, RUVBL1, WDR35, MAPK13, MAPK3, WDR20, KCNN4, WBP4, SCN2B, FGG, SNX5, SIN3A, SHH, SEPHS2, ING2, MUC5AC, RDH10, TSSK1B, ZPLD1, FRMD3, COQ9, CNPY3, SPRED1, ACTL6A, NT5DC4, SPCS2, BIRC7, AHSG, TSEN2, MAGED4, KCNMB4, ICE2, SRSF3, TBC1D2, SYNE3, ENY2, UBE4B, SHC1, SMAD4, CPA4, HARS1, SLC34A2, MXD1, LIN52, RHBDF2, VSIG2, SYNE2, METTL9, FIGLA, CYB561A3, SERPINI1, HIVEP3, PTEN, NIPAL2, ADAMTS9, THOP1, EPRS1, RAB7B, FRMD4A, MAB21L2, UNC93B1, NUDT21, DDX5, BICD1, EHHADH, DCHS1, MRI1, UBR2, SMARCC2, CCDC186, PDCD1, GDF2, FKBP1B, SRCAP, RIMS1, ZEB1, UNC5C, SUZ12, ZFPL1, IGF2R, CD80, OPLAH, NKX3-2, DSCAM, SMARCB1, RAB7A, CARM1, KCNN3, CRCP, KMT2D, ASNSD1, RING1, ALK, KAT2A, SEC24B, GC, DHDDS, UNC13A, TCF25, EPB41L3, CNOT9, RUNDC1, CDKN1A, DCC, TMOD4, TGFBR2, CSNK2A2, ASH2L, ADH1B, PNP, GIGYF1, DYSF, USP28, LMNB1, MAPK12, SCN1B, MUC15, TPP2, FNBP4, CTCF, EMD, NLGN4Y, ZNF791, ABLIM1, PPP4R2, ZSCAN32, PSMG1, UBA1, NXPE1, GNAZ, DNM1L, P4HA2, AEBP1, PDZD7, TGFB1, MTHFSD, GBX1, TPSB2, PRKCI, OSTM1, SMARCA2, MEIS1, PLOD2, FOXG1, TTLL10, LRRC57, SLC25A1, HOXB1, BAP1, DNAJC18, TMEM185B, ID2, SMOC2, SEC62, SNX2, SNRNP35, SNTB1, ATXN7L3, COL1A2, UBA5, KDM6B, TBX21, ARID4B, CHD3, CLPP, SCAP, CDH3, PCNA, SOX2, NF2, CRYZL1, IPO13, VPS39, ADCY5, NT5C1A, CD209, ELK3, IL1RAPL2, ABCA6, JAK2, SAMD5, GATAD2A, ANKRD33B, CLU, DLG1, RPA2, TNRC6A, UBXN7, RANBP9, ZNF385B, GRM1, PNLIPRP3, NUDT5, SMC3, C11orf87, RAB31, SF3B1, CDH13, MED17, PLEKHM1, GTF2E1, FOXN1, VEGFA, B3GAT2, SAMD3, COL26A1, POU5F1, RASGEF1A, RIOK3, ITGA5, NUS1, HRAS, PAX9, MUC3A, PLG, SUPT16H, TP53, PLAAT3, TG, IRS1, PARD3B, TRIM9, USP7, ENTHD1, EIF4G3, SUN3, ST20-MTHFS, PHTF1, PLAUR, RAB6A, ZNF598, CD3D, ITIH2, PAK1, ASPM, ACBD5, CMA1, ADGRA3, TYW5, TSPAN2, SEL1L3, MTA3, CCNB1, CBL, ZC3H18, HADHA, TLR7, NAPRT, MAP1LC3A, NRXN1, PNPLA2, STRIP1, ATP1A3, BAIAP2, SINHCAF, NEUROG2, CHML, CSNK2A3, KTI12, USP8, EEF1G, CDH5, APIP, GRIN2A, LCMT2, NUDT17, NXPH3, PNPLA7, DENND2D, NCOA1, CSNK1D, P2RY1, DDX11, TMEM39B, RAB11B, NPM1, EED, B3GALT5, DCAF12L1, OAS3, BRPF1, NEDD4, SOHLH2, ISG15, WWP1, ARRB2, USP31, DEPDC7, COLGALT2, GNAI3, AASS, TYR, CC2D1A, SCLY, DNAH6, H2AC20, PER1, ASF1B, SCN10A, SEMA3E, RNF20, ADTRP, SLC17A5, RGS19, PTBP1, ASPH, CUBN, RAB5A, RAD21, RRAS, CRKL, OTUB1, GTF2I, HLA-DMA, FDPS, IWS1, FBXW11, CD5, RNF113A, RNF41, H2AZ1, DIABLO, CYFIP2, SPTLC1, ZNF546, NEU2, MEST, CARS1, P2RX1, CAPNS2, MSL2, TNRC6B, IGF1, FLT1, ZSCAN20, COX19, GPR143, ARHGEF15, ITPR1, YME1L1, PRPF40A, TM4SF19, EIF4E2, MRPL33, SCN3A, ARID1A, NEUROD2, MED19, ADAMTS3, VEGFC, BCL6, VIRMA, TLN1, SUV39H1, MORC3, UBE2O, PAPSS2, EIF5A, TRIP12, CYP2A6, SMARCA4, DDX6, KMT5A, DHRS12, CNPY1, ATP1A4, CPSF6, ZNF710, HNRNPA0, POU3F2, GRIN2B, RHOA, KLRG2, DHX9, DLG4, PGGT1B, OXCT1, BSN, VCP, MUC5B, TRIM33, P4HA1, DLAT, TCF15, BMAL1, ZNF778, CD3E, ANKRD28, NMNAT1, GOLIM4, H3C15, SOBP, TNFSF8, SRSF11, AKT1, OGT, SUV39H2, TWIST2, WASF1, ERLIN1, H3C12, H2AC1, GNAI1, MIXL1, APOE, RAB11FIP2, EEF1A1, VCPIP1, MPDU1, KATNB1, GMEB1, RAG1, BTBD9, OSCP1, ZBTB37, PIGZ, SACM1L, GNAO1, CD38, HAVCR2, PIK3R1, EZH2, ZNHIT3, MYBL2, TLE3, SNX10, P2RY2, CYP1A2, ICA1, OAS1, KCNMB3, TRIP11, SH2D2A, RBFOX2, ATXN1L, TYMS, SHANK1, NKTR, KASH5, RNF2, MTHFD1, PLEKHO1, CYP26A1, ANKRD44, KHK, ZMYM4, FBRS, POGZ, CTNND1, STAT5A, TRIM63, JUP, SMS, POLR3E, KCNQ2, LRRTM4, EVA1A, PTK2, ACVRL1, CPSF1, SRSF6, HNRNPD, HELZ2, RAB11A, ZNF827, ZNF616, SORT1, RAPGEF1, TMEM67, RHOG, STRC, NSD1, NXPH2, APOA1, INO80, NIPSNAP2, STARD8, KDM4D, TOX3, HOMER2, ATP12A, EPN2, GCG, GRID2IP, SCFD1, FAM174A, CALM3, HOMER3, H3C1, TFAP2C, PPP1CC, ACTB, BRD4, FXYD7, CD247, ANO5, PLA2G4B, BMPR2, LRRC40, CNDP1, FXYD2, TFRC, COQ2, WDR54, TBCD, TRDN, SMARCD2, GGA2, STK11, BCL9L, GGA3, RYR1, RGS17, DSG4, UBB, HNRNPR, PPP4R3A, CASK, ID1, PDSS2, CREBL2, RMND5B, INS, DUS3L, TLE1, LETM2, PHF12, FOXH1, NUP98, PARL, CSMD3, TMEM109, CSDE1, PLD6, APOL5, SHFL, H3-3A, RAB3A, PDGFRB, TRIM25, IGF1R, PIK3R2, KDR, HLA-DRB1, ODAD1, DDX43, DCT, SQSTM1, TNPO1, SERPINC1, SUN1, CRY2, GNAS, RAB8A, POLR1D, PARD6G, CAV1, KRT75, TNFRSF8, CUL4A, RYBP, PPP1R8, TMED10, CDH9, SNAP25, NUAK1, FBXO45, ALKBH1, FYN, ACVR2A, HERPUD2, AFDN, HNRNPU, NCKAP5, TSC22D4, RIOX2, OSBPL6, COL25A1, SP140, NOBOX, KRT3, SH2D4A, GABRG1, PLIN1, SYNE4, NOS1, SPATA31A1, CAPNS1, PHIP, ADCY9, EZH1, LRG1, MX1, YBX1, LTN1, USP29, TCF12, H2AC21, SEC23B, SUDS3, PHF20, USB1, SNAPC2, PARK7, GM2A, P2RX7, SYNE1, CFAP61, POLR2K, TTBK1, KCNN1, SUPT5H, BET1, CDH1, PEG10, UNC5B, RAG2, OR4N5, CARMIL1, TRAF5, STARD9, ABI2, ABTB3, P2RY4, CATSPER2, KCNN2, FAM221B, POFUT2, NCOR1, DHX16, RPL23A, SAP30, MBNL1, ADGRL1, SGF29, CTLA4, ATL3, AP1G1, PDE4DIP, GALNT13, COL24A1, LRPAP1, GARIN6, KDM1A, ABCA8, RETREG1, GTF3C3, UBR4, HM13, ERGIC3, FDXR, NDUFA13, GABARAPL2, LCA5L, TWIST1, CRYBG3, SRSF5, KDM2A, USP24, ADCY2, CFC1, APOH, RGS4, STAB2, GID4, COL5A1, FOXK1, STX1A, SEPHS1, H3C13, NMRK2, MYL7, ZPBP, TBC1D9B, BTRC, NUDT12, AP3B1, DDB1, PDE4D, PAIP1, USP34, PTPA, PPP4R3B, VWA7, GGPS1, ZNF772, CDK2, UBIAD1, HEATR9, SLCO2B1, BDP1, UTRN, KCTD4, NTRK2, WDR53, HCFC1, LRRCC1, CCT7, SPMAP2L, PARD6A, ADAMTS13, SETDB1, NR2F1, CEACAM7, WDFY3, UHMK1, KRT74, RGS1, FLG, IPO7, TOMM20, LOXL1, KIF9, P2RY11, BRK1, NHLRC3, PTPN11, NF1, ZMYM2, CHP2, TMEM230, HDAC2, TRAF2, CPD, CTH, ADA, IVL, BRCA1, SRSF1, MMD2, RYR3, HSD17B6, EEF1D, GSTT2B, INSR, PPP4R4, CLTC, ENOPH1, H4C6, ELP2, KCNH3, HNRNPM, SIRAL2, ATAD3B, RAN, ZC3H3, H3-7, ASF1A, PABPC1, LONP1, FAM3D, NMNAT3, BCL7C, PNPLA3, RAB5B, BLVRA, LIPF, CCDC85C, H3-3B, MAGI2, ELMO3, HSD17B3, POLR2L, ADH1A, HUWE1, THBS4, PNPLA4, INTS12, SNRNP70, PIK3C3, EEF1B2, ADH4, BLZF1, CEACAM1, NOSIP, P2RX6, COL1A1, ASCC3, ELAVL4, H2AZ2, GCSH, FARP1, TYRP1, TPSAB1, LGALS4, ZZEF1, RBBP5, GID8, CAPN8, MYT1L, RBM25, VMA22, SMARCC1, HNRNPC, RBBP7, PCGF6, MTHFD2L, ATAD2B, GRM5, ZNF444, PPP2CA, GNB2, DCAF12, TM4SF20, DNAL1, CYP3A5, PIK3C2A, PLOD3, FAM47C, TRAF1, ATXN7L2, ELMO1, ADI1, CDAN1, PLXNA4, E2F4, HSPD1, TAT, ATP5F1A, IFIT3, LOX, NCKAP1, OXCT2, TTLL8, HNRNPK, TOMM40, EP300, MAK16, H3C14, HINT3, CAST, PINK1, POLR3B, NMRK1, ZNF780A, DNAH1, PEG3, KMT5B, CAPN3, CHM, SLC9A3, ZNF397, TMEM225, STAMBPL1, UBE2A, KYAT1, USP9X, CFAP44, RB1CC1, JMJD4, AURKB, KHDRBS1, RBM15, CYP2C8, GAK, TAF1, OR6X1, ACSF2, SUN2, OR11A1, TBC1D23, CBLN1, STARD13, RHBDD3, WDR5, CCDC15, DRAM2, KAT6A, H3-5, LARS1, SUOX, PTPRD, HLA-DQB1, DTNBP1, RAB1A, PAK1IP1, CRK, HTT, PRKN, CCPG1, CUL3, SRC, USP22, TMCO5A, AGBL2, SCAF11, CLPX, SS18, OTOA, SCN2A, JSRP1, TRRAP, UBR1, CWF19L1, ZNF24, NIPBL, RGS18, ATG5, ABCC9, UBE2I, GARIN2, NMNAT2, TGFB3, RNF38, CYP2C9, TNPO3, FN1, TBL1XR1, NKX2-2, SGCB, NANOS2, EP400, TNS4, NEMF, AGBL5, TBL1X, LMNA, WASF3, ZEB2, LIPE, PEX11G, YAF2, NLGN2, ASCL1, GALNT18, HEXA, MAPK14, SCML2, TBC1D20, NLGN3, NAGPA, TGFBR1, STAT5B, C1QTNF12, TBC1D1, NUP153, CLSPN, MFN2, NHERF1, ARHGAP12, FHOD1, MAX, GOLGA2, RMDN3, ACE2, LENG8, ISLR, KCNB2, GPR37L1, FGB, ZNF821, XPO4, FAM91A1, BRPF3, ERC1, TEX264, YTHDF2, CTTN, SPSB1, UBE2D2, P2RY13, MAPK1, KRT2, CEL, TYW3, TAF5, ALKBH5, IFIT2, DAG1, CAMKMT, NFKBIE, HNRNPL, KMT2A, PER2, IPO4, KAT2B, RETSAT, CDH2, MAP2K5, TXN, MEAF6, CASP14, JMJD8, SYNCRIP, RBBP4, CNIH4, ATM, GPSM2, C17orf75, HERC2, MFN1, FBH1, DCAF12L2, ZNF628, P4HA3, ZIM3, SLC39A5, ING5, GGA1, EGFR, OAS2, PNISR, PXDN, ACAT2, USP40, NUMA1, KRT78, SMARCD1, RHOQ, GRIN1, FTO, UGT1A4, VCL, HOXC13, C6orf132, SSRP1, PPP4C, NFIL3, CABP7, GNAL, WTAP, SLF2, LIPC, ATP2A2, SCN3B, MAPK8, LCAT, ZNF496, SMAD3, VPS13B, CELF4, FXYD1, PLB1, BIRC6, COL2A1, CHCHD5, AP4E1, ACAN, TAL1, CASP3, VPS35, ANKRD52, DNAJC17, DNAI7, MUC1, NXPH1, MUC21, SEC13, MTHFS, HDAC1, FGA, CNOT4, SGCE, GORASP2, MPZL1, C1GALT1, ZNF232, CYP3A4, NCOR2, IFI6, SHANK2, CADM1, PNPLA6, ABI1, ZIM2, NRROS, LIN54, ZNF438, POM121L12, ARHGEF4, NEUROD1, ENG, YBX2, PTP4A1, CPSF2, RARB, ARV1, DCP1A, GATAD2B, AKNA, CAPZB, P2RY12, STIP1, ASXL3, HOXA1, P2RX5, ZNF100, STRA8, GAPDH, RABGGTB, GABARAP, PLOD1, CDC42, MORF4L1, STRAP, DNAI1, TMED2, RBFOX1, GMEB2, CYP27C1, BRWD1, TIPRL, GABARAPL1, NCK1, AGO3, L3MBTL4, POLR3K, RPS27A, TRAF3, STARD6, FIBIN, DCTN2, TADA3, MUC17, CWH43, TCF4, POU3F3, LXN, ADAMTSL5, BRD1, HLCS, HPDL, PRKG2, COLGALT1, RPL3, SERTM1, TMF1, SGCA, SMDT1, POLR3H, RMND5A, TLR3, PARPBP, GPSM1, PXN, MUCL1, PDCD1LG2, IFI30, MTRES1, AKAP6, UBE2D1, CSE1L, LMAN1, HMGCS2, CRY1, ATXN2L, TGOLN2, NUDCD3, CLCN7, SMIM13, NRXN3, SGCG, WDR26, HBS1L, COL3A1, TMEM74B, BHLHE41, CTSZ, SH2B2, TSPOAP1, SDC1, CD274, ELMO2, PARD6B, COL6A1, PIK3CA, GUCY1A2, FUBP3, LNPEP, RTN3, INSC, LIN37, CTNNA1, XPO1, LRRTM2, VEGFD, UBE2N, ZFC3H1, KYAT3, NKX2-5, PMEL, KRT76, XPO6, GNAQ, GPR152, UNC5A, ANK2, DHRS9, ZNF865, LMNTD1, ACADS, PNRC2, AQP4, ATOSA, CSTF3, XPOT, CYP2D6, MLANA, CD99L2, CD8A, HNRNPH1, NRAS, SPIDR, SMC1B, PHAX, POLR2F, SCN4A, ZBTB11, RDH12, NELL2, GIP, PCNX3, PRSS38, ARF6, COL11A1, MUC16
